Paper: PMC11891048
Source: Rummagene, which extracts columns of genes from supplementary tables. Genes are given as human symbols even where the study used another organism, and not in the table's order.

Column: fonc-15-1547636.nxml-Table_1-Target_protein
Genes (6): CD274, IFNGR1, PCSK9, PPT1, STING1, ZDHHC9
